Gene lists read by software from the paper's tables and supplementary files (Rummagene). Names were converted to human gene symbols, whatever the organism studied; row order is not kept.

Genes (199): MNS1, SHCBP1, RFC4, CKS2, ASPM, TACC3, E2F8, KIF15, LMNB2, FANCD2, CLSPN, UBE2C, ANLN, INHBB, ELOVL5, MKI67, AKAP12, PIF1, FAM111A, DEPDC1B, PGR, TRIP13, PCNA, CCDC34, ANXA3, CCNB2, S100A16, FEN1, EMP1, TUBA1B, EZH2, BRIP1, TYMS, PLK1, KNL1, CDK1, ZWINT, TNFRSF12A, DLGAP5, MELK, GMNN, CHAF1A, NEK2, LIG1, STX18, PTTG1, RBBP8, KIF18A, SGO1, ESCO2, STMN1, RRM1, CCN1, PCDH7, GJA4, HJURP, TOP2A, NASP, ORC6, MCM3, MASTL, HMMR, CDC20, FBXO5, CIP2A, SPC24, FOXM1, TK1, SDF2L1, NDC80, ANXA1, BUB1, CENPK, DCBLD2, PHGDH, TMPO, HMGN2, RAD51AP1, TUBA1C, SKA3, ODC1, CKAP2, HMGB2, FDPS, SLC39A8, UACA, SGO2, PEG10, SPRY1, MAD2L1, MCM6, KPNA2, BRCA1, SACK1D, KLK10, FAM111B, DIAPH3, IDI1, CDC6, COTL1, ACAT2, GINS4, HELLS, MSX1, FANCI, OLFM4, NCAPH, CCND1, NCAPG, CKS1B, TUBB, KLK11, CEP295, PCLAF, TUBB4B, HSPH1, CCNF, CEP55, S100A10, FDFT1, TIPE1, DTL, NCAPG2, ARL6IP1, DMKN, HMGA1, PRR11, SPAG5, SPDL1, GTSE1, ECT2, MMP7, CENPE, CCNA2, PBK, CENPF, KIFC1, CHEK1, DEPDC1, SMC1A, KIF23, CENPA, CENPM, TPX2, CENPW, GLA, CMTM6, ID4, SPC25, BUB1B, KIF11, KIF20B, TRPC6, FADS1, KIF14, MCM5, GINS2, CDCA5, PRC1, NUF2, CDKN3, CDCA2, DCDC2, ZWILCH, CENPU, SLF1, ATAD2, SEMA3A, CCNB1, MCM4, RRM2, TACSTD2, CDC45, KIF2C, MCM10, CPM, BLM, LRRCC1, WDHD1, KIF20A, BRCA2, H4C3, UBE2T, HES6, TTK, SMC4, BIRC5, H1-3, H2AZ1, ARHGAP11A, DNMT1, SMC2, AURKB, LMNB1, AURKA, SLC12A2, PSIP1, AKAP19, POLQ
Column: elife-69603-fig3-data1.xlsx-Figure_3-Source_Data_1-Figure_3-Source_Data_1_Epithelial_sub-population_markers_to_support_Figure_3C
Caption: 1 and 2 and 3. Complete epithelial subpopulation marker lists can be found in **Figure 3—source data 1**  Epithelial subpopulation markers.Population markers were generated in Seurat v3 using FindMarkers on specified comparisons. Supports Figure 3C

Genes (177): NSG1, SFRP1, SEC14L1, LAMB1, TAOK1, TUBB, CPM, SERPINA1, MSX1, PDGFRB, KIAA0040, LMNB1, SLC39A8, KLK10, SPATA13, HELLS, CDC20, GMNN, SEMA3A, BHLHE41, ERRFI1, ANXA1, CCN2, SPON2, VRK1, NDC80, CCND1, DUSP6, PHLDA1, DCBLD2, IDI1, SOX17, ELOVL5, TGM2, EGR3, ELOVL6, FDFT1, DCBLD1, LAMC2, ANLN, SPRY1, MCM4, LONRF2, SPARCL1, ANXA2, ANAPC4, CFAP251, KRT23, TOP2A, INHBB, DCDC2, KIF20B, PPA1, PODXL, CLDN10, SPON1, CEP78, DNMT1, SMC4, CMTM6, NASP, SCD, STMN1, CLSPN, NRP1, H2AZ1, CDK1, FAM111B, PLAT, FGFBP1, GJA4, GPX3, CENPF, GJA1, CXADR, MAOB, RRM1, TPX2, ABLIM1, AKAP19, GREB1, ID3, S100A16, FOSB, TRPC6, SOX9, HSPA2, EMP1, STC1, SEMA3B, CFTR, KNL1, CCDC34, PCLAF, OSBPL3, MFAP4, KIF15, LRIG1, BIRC5, BUB1, TMPO, HMGA1, DMKN, INSIG1, CDCA3, LCP1, ODC1, MMP7, CEP55, ECI2, SYBU, SLC12A2, SGO2, RBP1, KRT13, LIMA1, ITIH5, UBE2T, STX18, TRIB1, ID4, FOXA2, RBBP8, KLK11, MGLL, TFF1, SORBS2, PRR15, NCAPG, FDPS, HMGB2, MMP26, NHERF1, PGR, COL1A2, GATA2, TNFRSF12A, PASK, PLA2G4A, ANXA3, SCNN1G, TUBA1B, CD69, BUB1B, CIP2A, OLFM4, COBL, PSIP1, CEP83, CCNB1, SULF1, HMMR, TFF3, NUF2, LBH, ALPP, RARRES2, MCM6, DLGAP5, PADI1, CCNA1, TACSTD2, CEP128, ORC6, RAB31, ZWINT, ITGA6, HLA-DMB, HSPH1, VIM, EYA2, STK17A, UGCG, DIAPH3, WDHD1, PEG10, CKS2
Column: elife-69603-fig3-data1.xlsx-Figure_3-Source_Data_1-Unnamed_18

Genes (252): CIMIP1, DNAAF1, SNTN, CFAP43, SGO2, RPGR, EFHC2, SYT13, CFAP53, RGS22, RASSF6, FHAD1, CIMAP3, CC2D2A, CIMAP1B, CFAP210, IGFBP7, MGLL, MYO5B, NME5, TMEM232, VWA3A, LRRC23, SPAG17, HSPH1, PLK4, ODAD4, GALM, CFAP144, CFAP299, SPMIP6, TK1, CEP83, SPA17, DNAH3, P4HA2, PRR29, MS4A8, TUBA4B, IFT74, CDKN2A, SPATA18, DNAI3, SPAG6, DNAI1, DTHD1, CDHR3, CDS1, ZBED2, ZBBX, PPIL6, CLCA4, SPEF2, AK7, ERICH2, SAMD15, CTSS, DHRS9, CST6, CAPSL, H2BC8, PSIP1, TTC29, LRP11, C11orf16, DNAAF6, SIN3A, DEUP1, PPP1R42, MUC1, MAK, C11orf97, SPATA6, C6orf118, ODC1, CDKN2D, LRRC46, CDKN1A, CFAP126, PCM1, DNAH10, CLU, MLF1, CFAP91, AGBL2, KATNAL2, NME9, DYNLRB2, ODF2L, DRC9, CFAP298, FOXJ1, DRC3, CFAP157, TUBA1A, UGCG, SATB1, IQUB, CCDC181, DNAH5, EFCAB10, ROPN1L, TCF7, H2AC8, CIBAR2, GLUL, CCDC146, CTSL, DNAH6, DYNLT2B, ODAD2, DYDC2, ERLN, PTTG1, DNAH7, RIPOR2, PSENEN, DNALI1, DNAH12, JPT2, TMEM190, TEKT1, HSP90AA1, TAGLN2, CCN2, NEK5, TRIM55, TIPE1, CFAP45, NEDD4L, TSPAN1, RIBC2, CDHR4, CNTRL, CFAP161, CCP110, FAM111B, CEP126, RP1, OMG, SCGB1D4, HMGB3, RHEX, CFAP263, SLC27A2, CCNA1, HOATZ, TPPP3, C5AR1, CCDC171, C21orf58, TMEM231, RRAD, MAP3K19, TUBB4B, INTU, CCDC17, ERICH3, CLXN, RFX3, MUC13, PPP1R36, LDLRAD1, DRC2, ANAPC4, PALMD, AKAP14, RGCC, DNAAF4, NEK10, MAP1A, SMIM22, CENPM, PERP, AK9, PTHLH, TSNAXIP1, PIH1D2, CEP162, DRC1, IFT54, SAXO2, HYDIN, FANK1, CFAP70, CCDC81, NEK11, LCA5, DNAI7, DUOX1, SPACA9, EFHB, CFAP276, CFAP300, PLEKHS1, ENKUR, DNAI4, MNS1, DZIP3, COBL, PTGER2, CIMIP5, KIF9, CFAP57, STK33, CDKL1, CFAP251, RSPH4A, TSGA10, MORN2, SPATA17, ARMC3, SPAG8, SERPINE2, RSPH1, USP13, CFAP95, CCDC30, ANKRD37, CFAP90, CCDC34, RIBC1, NPHP1, BBOF1, RSPH9, CFH, SYTL2, SYBU, MELK, LRRIQ1, CDC20B, STMND1, CCDC170, FNIP2, CCNO, ANLN, MYCBPAP, ZMYND10, ANXA1, MYB, FAM216B, CFAP52, CFAP119, ADM, CITED2, ANKRD66, EFHC1, CAPS, MAPK15, FAM81B, NPHP4, AGR3
Column: elife-69603-fig3-data1.xlsx-Figure_3-Source_Data_1-Unnamed_36

Genes (381): VTCN1, PLIN2, MT1E, CENPF, HES1, LAMA3, MSX1, SLC6A6, HSD11B2, SLC39A14, PIGR, TAGLN, DUOXA1, MFAP5, CLDN7, RDH10, IGFBP2, TINAGL1, LGR5, TMTC1, FAM110C, PRKX, DUOX1, TIMP2, PHLDA2, F11R, VIM, SPNS2, B3GNT3, IRX3, CLDN3, TFCP2L1, PERP, ACSL5, OAS1, MDM2, CCN2, KRT15, IGFBP1, CDH16, PLCB1, TGFA, ANKRD22, GRAMD2B, ITGB8, LOX, PMAIP1, VCAN, ELOVL6, ADGRF1, SH3YL1, KLK10, CYP3A5, CNDP2, GLS, SEMA3B, PID1, FUT3, LEFTY1, S100A16, KRT23, PTGS1, STC1, CAPS, LTF, ERRFI1, TICAM1, CDKN2AIP, TMEM101, KIF12, SFN, MAL, GBP2, EYA2, MT2A, MYH14, SELENOP, CEACAM5, MDFI, SCEL, SERPINB1, TNFAIP2, MT1G, COL1A2, CSTB, SAA2, IER3, CALB1, FGF18, TNFRSF12A, GALNT3, KRT17, GUCY1A1, TPD52L1, OVOL1, TCN1, ATP6V1C2, SORL1, CLU, CLDN4, TTC9, RND3, LAMB3, VEGFA, HS3ST1, SEMA7A, CERT1, TACC2, PAPSS1, C6orf141, MUC21, EMP1, PSAT1, MET, SESTD1, COL3A1, TXNRD1, KRT8, CLDN10, JUP, SMOC2, IL1A, HMGB3, IGFBP4, FBLN5, BTG2, SERPINA5, PODXL, TC2N, ADIRF, CD24, CEACAM6, MT1M, MT1H, TMOD1, RIMKLB, MAL2, LIF, SYTL2, ANXA3, CXCL14, TNFSF15, FHAD1, PHF8, ADAMTS1, TMC6, RNF183, SLC6A14, MGST1, NHERF1, PPA1, KRT19, PGRMC1, CDKN2B, GNAI1, ALKAL2, IL32, SMIM5, SCGB1D4, TACSTD2, ANXA2, ELP3, BTNL9, CCDC6, C12orf75, GABRP, TCIM, ADAMTS8, WNT7A, PAX2, MUC4, AJUBA, SOD2, CA12, LRIG1, MYEOV, IGFBP5, CDKN1A, SCCPDH, ATP1A1, TNFSF10, ENTPD3, SLC7A2, PLAAT4, SLC38A1, TXNIP, C4BPA, CCND1, GDA, STING1, NDRG1, MROH6, ASRGL1, IFIT3, LAMA4, SORBS2, ANTXR1, CRYAB, LMO7, NIBAN2, SGK1, DUSP4, DCBLD2, MACC1, ANK3, TGM2, KLK11, C1orf116, APOL4, IL18, MECOM, CTSE, MPZL2, ARHGAP29, PAX8, WFDC2, DUSP10, SPINK5, ST14, CPM, FDFT1, FKBP5, PLAAT3, EFNA1, PDXK, SYNGR2, KLK7, RARRES2, HOXB4, KRT18, NUPR1, C6orf132, PLOD2, GNE, WNT5A, RPS6KA5, SDC4, SLC44A4, TAOK1, GPX3, CP, SLC4A7, CCL20, MYO5C, ACSL4, TFPI2, CD47, CA2, ANXA11, HOMER2, CFTR, RAP2B, BCAS1, RAB11FIP1, BIRC3, LGR4, HLA-B, NET1, CRISP3, SLC34A2, PDZK1IP1, MMP1, CLIC5, PRSS8, ITGB6, LAPTM4B, PATJ, MAOA, ADAMTS9, OCIAD2, TMC5, BBC3, MT1F, CEP70, MUC16, IDO1, SPDL1, NEDD9, EDN2, KRT7, RESF1, AKAP19, LRPAP1, HMGCR, UACA, DNAH5, PLAU, GSTP1, C2CD4A, SLC7A11, GPRC5A, ENO2, SLC26A2, STX18, CAPN6, CAMK2N1, C19orf33, SLPI, LCN2, SYTL3, ACAT2, RCAN1, HILPDA, DUSP5, KCNK1, MTLN, TMEM154, SAA1, ERLN, KLF4, GATA2, EREG, AREG, DAPP1, CRB3, HGD, HDAC9, LIPH, SMIM22, CRABP2, ANXA1, AGPAT5, CXCL8, ENPP3, TSPAN1, GCNT3, FGF9, PADI1, EZR, LAD1, SCGB1D2, GPR160, VAMP8, CLDN1, HS6ST1, PCM1, SYNE2, IRS2, MAP2K6, KRT5, MT1X, HMGA1, TM4SF1, ADRA2A, SLC4A11, ZNF185, MMP7, SLC3A1, TM4SF4, RXFP1, PIK3R1, COTL1, ZBED1, MACROD2, TES, IVNS1ABP, SCGB2A1, IGFBP3, SLC9A1, GDF15, CYB5B, SLC25A38, RHOF, IL20RA, COL25A1, FGFBP1, EPS8L1, KRT16, PCCA, HLA-DRA, LAMC2, CDH1, LIMA1, MUC13, QPCT, DPP4, NRP2, NRCAM, CXCR4, PHLDA1, LYPD3
Column: elife-69603-fig3-data1.xlsx-Figure_3-Source_Data_1-Unnamed_54

Genes (166): WNT5A, RASGRP2, FADS1, MXRA8, LHFPL6, AKAP12, GBP1, FGF2, MAF, AKR1B1, COL24A1, COL1A2, CHSY1, F2R, COL4A6, GALNT13, PDGFRA, MUC16, CHST2, LOX, SNAI2, TNFRSF11B, COL4A5, SPON2, MME, PIK3R1, COL14A1, HPCAL1, IGFBP2, LAMA2, PDE4B, PRLR, IL15, GAS1, TNFRSF1B, TIMP3, LMOD1, TGFBI, RAB31, FTL, SULF2, IL1B, TIMP2, ANTXR1, PDGFRB, LONRF2, RND3, APOD, ABI3BP, FERMT2, CMYA5, CCDC170, PDPN, SNX10, COL15A1, SYNPO2, REN, SPARC, MAGI3, XAF1, THY1, ING1, TNFAIP3, ISLR, FN1, PLAT, CENPF, TGM2, CDH11, HSD11B1, NID1, CHRDL1, TNC, CLMP, VIM, LRPAP1, CEMIP, PSIP1, ADAMTS9, S1PR3, COL7A1, TIMP1, MFAP4, FMOD, FILIP1L, LTB, MAMDC2, PRL, LTBP2, PDE10A, PLPP3, KREMEN1, LAMB1, ST3GAL5, CRISPLD2, RORB, NPC2, IL33R, LCP1, COL4A1, SIPA1L2, MAP1B, PALMD, SPARCL1, DCBLD1, PHLDB2, COL6A3, EDNRB, TMEM45A, LAMC2, PGGHG, LAMA4, PTN, TBX3, GJA1, COL5A1, HAND2, CCDC69, TMEM158, NR2F1, ITGA2, SERPINE1, CD248, COL1A1, RSPO3, TAOK1, SAMD11, PHLDA1, RGS2, PTPN5, MAOB, PID1, GPNMB, TOP2A, IGFBP4, THBS2, NID2, DCN, SPOCK1, HMGA2, POLR1F, ADRA2C, ADAMTS4, ZEB1, PARM1, P4HA2, CALD1, LGALS1, ITGA1, CTSK, TSPAN5, RBP1, FBLN5, PRRX1, COL3A1, ELOVL5, SLC28A3, NRCAM, CCL8, KCNK3, VCAN, APCDD1, MAN1A1, PAPPA, COL5A2, TWIST2
Column: elife-69603-fig3-data1.xlsx-Figure_3-Source_Data_1-Unnamed_72

Genes (234): COL11A1, COL11A2, CXCL12, JAM3, FGFR3, WNT7B, TNFSF13, HLA-C, FAM3C, INHA, AXL, EPHB4, MST1, CSPG4, OXT, PLXNB1, LTBR, COL26A1, COL5A1, ADGRL1, VEGFD, COL7A1, THBS1, CEACAM5, ADRB2, CXCL10, COL4A3, PROS1, NMU, COL27A1, COL5A2, VGF, TNFRSF1B, NRG1, EGFR, POMC, ADORA1, IL6, DPP4, NECTIN1, FGFR1, HLA-DQB2, NOTCH4, CEACAM1, EFNA3, CD44, GPR37, CSF1, WNT2, ERBB3, LAMP1, ROS1, COL6A1, KNG1, EDA, GDF9, PDGFRA, BDNF, EFNA5, TYRO3, TIMP1, COL1A1, COL18A1, COL16A1, LGALS9, SEMA3E, IL15, CD40, FGFR2, EDN2, FGF2, C5AR1, ACKR2, L1CAM, TNFRSF10C, COL15A1, COL4A6, INHBE, MADCAM1, MIF, EPHA4, TNFSF9, WNT2B, BTC, SPP1, GDF11, CCL2, COL4A2, NRP1, SEMA4A, CD72, ERBB4, CDH1, EFNA4, TNFSF10, FGF18, ACVR2A, JAG1, FGF7, SEMA7A, IGF1, KDR, CSF3, WNT1, COL14A1, TNFRSF1A, FN1, FZD6, TNF, COL1A2, CADM1, TNFRSF13C, NOTCH1, CD99, CD226, ACKR3, CXADR, GRN, PLXNB2, LAMA3, HGF, THY1, PVR, FBN1, NRG2, FGF1, IDE, COL13A1, C3, OMD, TNFSF15, NTRK1, CD46, IFNE, VTN, MDK, LRP1, COL6A3, CXCL2, COL4A1, PTHLH, SIRPA, COL6A6, PYY, TGFB2, TFRC, TNFSF12, PLAUR, ESAM, PECAM1, EFNB2, MET, FZD9, EPHB3, WNT5A, WNT3, PDGFRB, TNFSF14, FGFR4, NOTCH3, PRL, CCR10, TNC, LRP6, HLA-DRB1, FZD7, TNFRSF10B, NRP2, NECTIN2, COPA, TNFRSF10A, COL8A2, NCAM1, COL21A1, CEACAM6, RSPO1, ADORA2B, IL1B, COL3A1, VCAM1, CD55, COL9A3, LAMC1, EPHB1, MMP2, COL6A2, PLD2, MERTK, PDGFB, TFF1, BMP2, COL4A4, EGF, DSC2, COL4A5, CD74, DLL1, EPHA1, COL22A1, BMP7, COL5A3, COL12A1, HLA-DPA1, COL24A1, CXCL17, NAMPT, CCR1, PDGFA, TGFB3, PLXNC1, FLT1, ICAM1, JAM2, EPHA2, WNT7A, EFNA1, EPHB6, LGR4, COL9A2, COL17A1, HLA-DPB1, TNFSF4, WNT4, EPHB2, TNFRSF11B, COL28A1, EPOR, EREG, PTN, NOTCH2, TGFB1, COL8A1, LGR5, VEGFA
Column: elife-69603-fig4-data1.xlsx-Figure_4-Source_Data_1-Unnamed_4
Caption: and blue labels, respectively. Complete tables of predicted ligand-receptor interactions can be found in **Figure 4—source data 1**  CellPhoneDB prediction of cell-cell interactions.Ligand-receptor interactions were predicted using CellPhoneDB on counts data from Seurat v3

Genes (222): ARF1, FGF9, SEMA3C, NETO2, VEGFA, WNT4, EDAR, ANTXR1, WNT2, NRG1, IL20, IL1RN, JAM3, FZD2, TNFSF13B, BDNF, NTRK2, LDLR, DPP4, TNFRSF9, COLEC12, IL36RN, EFNA4, FZD10, PTH1R, MRC2, LGR4, CD1D, FZD4, ADRB2, TGFBR3, TNFSF10, CD83, CLEC2D, SEMA4C, GAL, WNT7A, INHBA, EGF, CCL2, MST1R, LRP1, NECTIN3, SLC7A1, PDGFRA, JAG1, TNFSF9, NECTIN1, NAMPT, FZD5, GAS6, EPHB1, GRN, ERBB4, FZD3, EPHA1, RSPO3, ERFE, MC1R, FGFR4, FZD8, NRG4, MIF, PRL, IL24, APP, BTC, BMP8A, PTN, EPHA2, INHBE, IL19, SEMA3F, EDA2R, VEGFB, CD38, EPHB3, OGN, XPR1, INHBB, NECTIN2, BDKRB1, NOTCH1, OXTR, LTB, IL1B, CXCL12, RYK, EFNA3, EFNA5, TNFRSF10D, TNFRSF1A, EPHA4, IL36G, AIMP1, AXL, PILRA, RPS19, FGFR2, NTRK1, PRLR, CEACAM6, NECTIN4, FGF7, SLAMF1, SORT1, TNFRSF25, CD36, CADM1, EPHB2, GPI, HGF, SEMA3A, IL15RA, RSPO1, ROR1, SEMA6D, GDF10, ESAM, SLC1A5, ACVR2B, WNT1, EFNB1, NOTCH2, VEGFC, FAS, GPR35, CEACAM1, FAM3C, GDF5, TNFRSF4, PTPRR, PTGER4, CCL8, AREG, GDF7, CKLF, TNFRSF14, CCR10, TGFB1, SMO, EPHB4, PLXND1, BMPR1A, C3AR1, HRH1, IL13RA2, PDGFD, CD226, TNFRSF1B, IL6, KL, CSF3R, EFNB3, PSAP, FGFR1, P2RY6, WNT3, EGFR, CELSR3, NOTCH3, ADGRE5, FZD1, MET, GDF11, VSIR, PTPRS, FLT1, CCL23, ENTPD1, SORL1, BMP7, RIPK1, ITGAL, BMP2, ERBB3, PDGFC, KDR, PDGFRB, EDNRA, ROR2, SEMA7A, CCL28, WNT5A, SEMA4G, CELSR2, HBEGF, BMP6, EFNB2, TYRO3, CCL13, KITLG, LTBR, IL33, COPA, L1CAM, DAG1, CXCR4, IL1A, CD47, FGFRL1, NOTCH4, CD44, TNFRSF12A, NCAM1, JAG2, EPHA7, IL11, F11R, DSG2, LSR, PTPRK, GDF3, LIF, FGFR3, SIRPA, PGF, SEMA4D, NMUR2, TGFA, BMP4, IGF1R
Column: elife-69603-fig4-data1.xlsx-Figure_4-Source_Data_1-Unnamed_5

Genes (233): FGF1, EPHA1, LAMA3, SEMA3E, PECAM1, HGF, TNFRSF1A, COL28A1, WNT5A, PLD2, NECTIN1, COL4A2, PLXNC1, NMU, TNFRSF10C, COL21A1, MET, COL12A1, PDGFB, TNFRSF10A, EPHB2, TGFB1, IDE, ESAM, DLL1, TNFSF12, NRP1, CXADR, COL4A1, COL11A1, COL6A6, MIF, TNFRSF13C, COL9A2, COL4A3, COL4A4, PTN, EDA, WNT3, MST1, LTBR, COL6A3, CCL2, NRG2, HLA-DRB1, EREG, FGFR2, ACVR2A, CCR1, VEGFA, TNFSF4, CD46, WNT2, NTRK1, NRP2, TYRO3, FZD6, COL4A6, LRP6, VTN, CEACAM1, EFNB2, EFNA4, SEMA7A, ADORA2B, ADRB2, RSPO1, COL22A1, TNFSF10, C5AR1, EPHB6, COL7A1, EPOR, MADCAM1, CD74, CADM1, THBS1, JAM2, ADGRL1, TGFB2, DPP4, CD226, GPR37, TNF, COL8A2, EFNA3, FAM3C, NRG1, COL18A1, TNFSF15, NECTIN2, IL1B, COL26A1, JAM3, AXL, WNT2B, PTHLH, WNT7B, NOTCH2, NOTCH1, TNFRSF11B, HLA-DQB2, PDGFA, VGF, COL5A2, L1CAM, INHBE, COL14A1, NCAM1, EFNA1, EPHA2, COL15A1, PLXNB2, FZD7, WNT4, COL3A1, LGR5, TNFSF9, FGF18, TFF1, JAG1, TNFRSF1B, PROS1, VCAM1, ICAM1, EPHB4, HLA-C, MDK, EPHB3, FGFR3, ADORA1, C3, WNT7A, GDF9, MERTK, NOTCH4, COL1A1, LGR4, FGFR4, CSF3, COL5A1, COL17A1, TGFB3, FLT1, FBN1, EGF, CCR10, GRN, CSF1, CXCL10, TNC, FGF2, PLXNB1, ERBB3, BMP7, INHA, COL24A1, CDH1, PYY, COL9A3, COL27A1, IFNE, ROS1, COL5A3, CEACAM5, CSPG4, COL13A1, LGALS9, LAMP1, BMP2, SPP1, CD40, PDGFRB, EPHB1, CEACAM6, NOTCH3, COL11A2, CD72, TNFSF13, OXT, LAMC1, BDNF, IL15, TNFRSF10B, EGFR, THY1, VEGFD, COL6A2, FGFR1, ACKR3, CD44, MMP2, IGF1, FZD9, CD99, FN1, SEMA4A, COL4A5, FGF7, CD55, CXCL2, CXCL12, TFRC, EPHA4, EDN2, COPA, TIMP1, BTC, DSC2, KNG1, IL6, LRP1, ACKR2, GDF11, PVR, CXCL17, HLA-DPB1, PDGFRA, COL1A2, ERBB4, POMC, PRL, COL6A1, COL8A1, TNFSF14, EFNA5, SIRPA, COL16A1, NAMPT, KDR, WNT1, OMD, PLAUR
Column: elife-69603-fig4-data1.xlsx-Figure_4-Source_Data_1-Unnamed_52

Genes (220): FGF9, IL1RN, APP, PTN, FZD2, FZD4, EPHB2, TNFSF10, RSPO3, IL13RA2, ESAM, SIRPA, IL36G, ADGRE5, WNT3, NOTCH4, GDF5, EDA2R, CADM1, CSF3R, RSPO1, NECTIN2, INHBE, PTH1R, CKLF, CCL8, GDF10, EPHB4, VEGFB, NECTIN3, SEMA4D, FZD3, NTRK2, CCL2, AREG, IL19, EFNB2, MC1R, CEACAM6, NAMPT, MRC2, PDGFRB, FZD8, ERBB3, FGFRL1, EPHB1, NETO2, SEMA7A, LSR, DAG1, BMPR1A, EPHA7, CD36, PDGFD, LRP1, BMP8A, ENTPD1, SLAMF1, CCL23, WNT5A, PTGER4, LDLR, ERFE, CXCL12, GPI, KDR, JAG1, TNFRSF1A, FGF7, EFNA5, CCL28, CD83, BMP4, ANTXR1, TNFRSF9, CD226, WNT4, ROR1, BDNF, BMP2, PGF, OGN, SEMA3A, IGF1R, BMP7, PILRA, LTBR, CD38, SEMA3F, IL20, TNFRSF14, FGFR3, TYRO3, PTPRR, PRL, COLEC12, CLEC2D, PDGFRA, WNT7A, SEMA3C, FGFR2, TNFRSF4, IL36RN, GDF7, NECTIN1, ADRB2, EGF, SEMA4C, XPR1, IL1A, SORL1, NTRK1, NCAM1, GDF11, CD1D, PDGFC, CXCR4, EDAR, L1CAM, FGFR1, OXTR, BDKRB1, GRN, RPS19, JAG2, LIF, SEMA4G, ERBB4, NRG1, PTPRS, EFNB1, CELSR2, RYK, TGFA, SLC1A5, NOTCH2, INHBB, P2RY6, KL, EFNB3, TGFB1, MET, F11R, WNT2, SLC7A1, INHBA, DSG2, MST1R, MIF, CEACAM1, VEGFA, ACVR2B, HRH1, FAS, AIMP1, IL1B, SMO, AXL, PLXND1, PTPRK, C3AR1, HBEGF, EPHB3, GPR35, TNFRSF12A, EFNA4, EPHA4, FAM3C, EPHA2, NECTIN4, IL11, KITLG, CCL13, IL15RA, VEGFC, NOTCH1, SEMA6D, TNFSF13B, PSAP, CD47, ITGAL, IL24, HGF, COPA, EFNA3, IL6, CELSR3, JAM3, VSIR, NOTCH3, WNT1, TNFRSF25, CD44, EPHA1, IL33, TNFRSF10D, FZD5, NRG4, GDF3, FZD1, FLT1, BMP6, CCR10, DPP4, EDNRA, NMUR2, TGFBR3, ROR2, PRLR, LTB, EGFR, ARF1, FGFR4, LGR4, SORT1, FZD10, BTC, TNFRSF1B, RIPK1, GAS6
Column: elife-69603-fig4-data1.xlsx-Figure_4-Source_Data_1-Unnamed_53

Paper: PMC8523170 (part 1 of 2)
